Paper: PMC6233272 (part 3 of 3)
Gene lists read by software from the paper's tables and supplementary files (Rummagene). Names were converted to human gene symbols, whatever the organism studied; row order is not kept.

Column: 12864_2018_5213_MOESM5_ESM.xlsx-ICM-specific-Additional_File_5_Table_S4c_DEGs_for_adjusted_gene_expression
Genes (1054): AAMP, AAR2, ABCA5, ABCA6, ABCA9, ABCB7, ABCB8, ABCF3, ABHD10, ABHD16A, ABHD17A, ABL1, ACAA1, ACD, ACKR1, ACSL3, ACTA2, ACTC1, ACTG1, ACTR8, ACVRL1, ADA2, ADAMTS1, ADAMTSL4, ADAP1, ADD1, ADD3, ADGRA2, ADGRG1, ADGRL2, ADIPOR2, ADRA1A, AGPAT1, AGT, AHDC1, AIMP2, ALDH6A1, ALKBH5, AMPD2, ANKRA2, ANKRD10, ANKRD13D, ANKZF1, ANP32A, AOC3, AP2A1, AP3M1, AP5Z1, APMAP, APOE, APP, APPL1, APPL2, ARF5, ARF6, ARHGEF15, ARHGEF40, ARHGEF6, ARHGEF9, ARID5B, ARL14EP, ARL6IP4, ARPC1A, ARPC1B, ARPC4, ARPC5L, ARRDC1, ASAP1, ASH1L, ASIP, ASPSCR1, ATAD2, ATF3, ATM, ATOX1, ATP13A1, ATP1A1, ATP1B1, ATP1B3, ATP5F1C, ATP6V1D, ATP6V1E1, ATP6V1F, ATP6V1G1, ATP8B2, ATP9B, ATXN7L3B, AUH, B2M, B3GAT3, B3GNT2, B4GALT1, B4GALT7, BACE2, BAMBI, BAX, BBS2, BCAP31, BCAR1, BCAS2, BCL2L12, BCS1L, BET1L, BHMT2, BMPR2, BOD1L1, BPNT1, BRAT1, BRD10, BRD2, BRI3, BTF3L4, BTG3, C11orf58, C11orf96, C14orf119, C17orf75, C19orf25, C2CD5, CACUL1, CAD, CADM1, CAMK2D, CAMSAP1, CAMTA2, CANT1, CANX, CAPN15, CAPS2, CASD1, CASP3, CAST, CASTOR1, CAV2, CBX6, CCAR1, CCDC107, CCDC43, CCDC57, CCDC59, CCDC88C, CCDC90B, CCL21, CCT8, CD300LG, CD44, CD53, CDC34, CDC42BPA, CDC42EP1, CDC50A, CDC73, CEBPB, CEBPD, CERCAM, CERS4, CETN3, CFD, CHD1, CHERP, CHMP1B, CHPF2, CHST3, CHST7, CIC, CILP, CIRSR, CKLF, CLASRP, CLK3, CLK4, CLPTM1L, CLSTN3, CLTC, CMIP, CMTM6, CMTR1, CNDP2, CNIH4, CNKSR3, CNNM4, CNOT12, CNOT3, COASY, COG1, COL4A1, COL4A2, COMMD5, COMMD8, COPE, COPS6, CORO1A, CORO1B, CORO7, CPSF2, CRBN, CREB1, CREB3, CREBBP, CREM, CRISPLD2, CRYBG3, CRYZL1, CSNK1D, CSNK1G2, CSPG4, CTSS, CTU2, CUL4A, CUL9, CUTA, CXCL16, CYBA, CYP27A1, DAD1, DALRD3, DAP3, DBT, DCAF6, DCPS, DCTN4, DCTPP1, DCUN1D1, DCUN1D4, DDO, DDX39A, DDX46, DDX6, DGAT1, DGKA, DGKD, DGKZ, DHRS1, DHRS7B, DHX30, DHX38, DHX8, DNAJA2, DNAJB5, DNAJB6, DNAJC2, DPH2, DPM2, DPP7, DPYSL4, DUSP8, DVL3, DYNC1LI2, E2F4, EAPP, EDC4, EEFSEC, EFCAB14, EFHC2, EFHD2, EHHADH, EIF3E, EIF4A1, EIF4G3, EIF5A, EMILIN1, ENOPH1, ENTREP1, EPB41, EPB41L4A, EPHB4, EPM2A, EPRS1, EPS8, ERAL1, ERF, ESRRG, ETHE1, ETS2, ETV6, EVA1B, EVA1C, EXD3, EXOC3, EXOC5, EXOSC5, FAAP100, FADS2, FAM131A, FAM174A, FAM174C, FAM217B, FAM219A, FAM89B, FARP2, FASTKD1, FAU, FBL, FBRS, FBXL12, FBXL22, FBXL5, FBXL6, FBXO3, FBXO38, FBXO42, FCHSD2, FERMT3, FES, FEZ2, FGL2, FHOD1, FKBP1A, FKBP1C, FKBP7, FLOT2, FLYWCH2, FMC1-LUC7L2, FMNL3, FMR1, FN3KRP, FOLR2, FOS, FOSL2, FRMD8, FTO, FUNDC1, FZD7, FZR1, G6PC3, GAB1, GADD45B, GAK, GALC, GALNT11, GALNT2, GANAB, GAPDH, GBP3, GET3, GET4, GFM2, GFPT1, GIGYF1, GIGYF2, GIT2, GLI4, GLRB, GLUD1, GMFB, GMPPA, GNG11, GNPTAB, GOLGA8A, GOLIM4, GPAM, GPRC5C, GRAMD1A, GRK2, GRN, GSTP1, GSTZ1, GTF3C3, GTPBP2, GYPC, H1-10, H6PD, HADHA, HELZ2, HERC3, HHATL, HIBADH, HID1, HLA-DMA, HLA-DMB, HLA-DRB5, HMGN4, HMGXB3, HNRNPUL2, HPF1, HSPB6, HTD2, HTRA2, HUWE1, HYAL2, IARS2, IBTK, ICAM1, IDS, IFI16, IFI27L2, IFI35, IFT80, IFTAP, IGFBP2, IGFBP4, IGFBP7, IL17RC, IL4R, IMMP1L, INAFM2, INF2, ING5, INO80B, INSIG1, INTS15, IPO13, IPO8, IQGAP2, IRF1, IRF2BP1, IRF2BPL, IRGQ, ISCA1, ISOC2, ISYNA1, ITGB4, ITGB6, ITIH4, ITM2C, ITPKC, ITPR1, JAG2, JOSD1, JPH2, KANK3, KANSL1, KATNIP, KCTD12, KCTD15, KCTD17, KDELR1, KDM2A, KDM6B, KHDRBS3, KHSRP, KIAA2013, KIF16B, KLF11, KLHDC2, KLHL24, KMT2C, KMT5B, KPNA2, KTN1, LARP4B, LARP7, LASP1, LDHB, LDLR, LIN9, LIPA, LMNA, LONP1, LOXL2, LPIN3, LRCH4, LRP1, LRP10, LRP3, LRP4, LRRC32, LRRC8A, LSM6, LST1, LTA4H, LTBR, LYPLA2, LYRM2, LYSMD3, LZTS2, MAD1L1, MAN1A1, MAN2B1, MAN2B2, MANBAL, MAP2K3, MAP2K7, MAP3K20, MAP7D3, MARCKSL1, MARF1, MAT2A, MATCAP1, MATR3, MBD3, MBOAT7, MCCC2, MCF2L, MDC1, MED12, MED15, MED6, MED9, MEF2C, MEOX1, MEPCE, METTL17, METTL23, METTL9, MFNG, MFSD11, MFSD12, MGAT1, MGAT4B, MIF, MIGA2, MIIP, MINDY1, MKNK1, MLF1, MMP14, MOV10, MPG, MPHOSPH9, MRPL37, MRPL38, MRPL41, MRPL57, MRPS10, MRPS27, MRPS7, MRS2, MRTO4, MSN, MT2A, MTA1, MTA2, MTERF1, MTHFD2, MTMR4, MTREX, MUS81, MVB12A, MYADM, MYC, MYH9, MYL9, MYLIP, MYLK3, MYO1D, MYO9A, MYO9B, NAA20, NAB2, NADK, NAPA, NARS2, NBDY, NBEAL2, NCBP2AS2, NCLN, NCOA2, NDUFAF5, NDUFB1, NDUFB2, NEDD8-MDP1, NEDD9, NELFA, NELFB, NEMF, NFATC2IP, NFKB2, NFKBIA, NFKBIB, NGF, NHERF2, NID2, NIN, NIPSNAP3A, NKIRAS2, NLRC5, NNMT, NOC4L, NOL11, NOL8, NOLC1, NOP9, NOS3, NOTCH3, NPC1, NR2C1, NR3C2, NR4A1, NRBP1, NSD3, NSL1, NSUN5, NT5C, NT5DC1, NUDT21, NUMBL, OARD1, OGFOD1, OGFOD3, ORC4, ORMDL2, OSBPL8, OSTM1, OXR1, PAAF1, PACS2, PAN2, PARK7, PARN, PARP10, PARP3, PARVA, PBRM1, PCED1A, PCM1, PCNX3, PCOLCE, PDE1C, PEAK1, PEMT, PEX7, PGAM5, PGF, PGLS, PGRMC1, PGS1, PHF2, PI4K2A, PIAS3, PIGA, PIGN, PIK3R1, PIK3R4, PIM1, PIP4P1, PIP4P2, PIP5K1C, PISD, PKN2, PLA2G15, PLA2G4B, PLAT, PLAUR, PLBD2, PLD2, PLEKHB2, PLEKHF1, PLEKHM2, PLPP5, PLSCR1, PLSCR3, PLXNA2, PMM1, PMPCA, PNMA1, PNP, PNRC1, POC1B, POFUT4, POLE4, POLR2H, POLR3GL, POMP, POMT1, PON2, POR, PPAN, PPFIBP1, PPIG, PPIL3, PPM1K, PPM1M, PPME1, PPP1R18, PPP1R1C, PPP1R7, PPP2R3C, PPP2R5E, PPRC1, PPT1, PREP, PREPL, PRKAB2, PRMT1, PSMA5, PSMB8, PSMB9, PTBP1, PTCH1, PTDSS2, PTP4A3, PTPA, PTPN18, PTPN20, PTPN9, PTRH1, PUM2, QTMAN, R3HDM1, R3HDM4, RAB11FIP2, RAB11FIP5, RAB1B, RAB30, RAB40C, RAB5IF, RABL6, RACK1, RAD21, RAD23A, RAD50, RAD51C, RALY, RAMP3, RAN, RANBP10, RANBP6, RAPGEF2, RBM10, RBM12, RBM22, RBM4, RBX1, RC3H2, RCC2, REEP1, RER1, REXO1, RGS10, RGS12, RGS2, RHBDD3, RHOBTB3, RHOG, RIC8A, RIMKLB, RING1, RMC1, RMND1, RMND5A, RMND5B, RMP64, RNASEH2C, RNASET2, RNF114, RNF122, RNF139, RNF141, RNF38, RNH1, RNPEPL1, RNPS1, ROCK1, RORC, RPL10, RPL18, RPL18A, RPL19, RPL26L1, RPL3, RPL34, RPL3L, RPL7A, RPP30, RPS11, RPS12, RPS15, RPS3A, RRP15, RSAD1, RSF1, RTKN, RTN3, RUNX1T1, RUSC1, RUSC2, RWDD2B, SART1, SAXO6, SBDS, SBF1, SBNO2, SCAMP3, SCARF1, SCMH1, SCPEP1, SCYL2, SDAD1, SDC3, SDF2L1, SEC24C, SEC61A1, SEC61B, SEPTIN9, SERPINE1, SERPINH1, SERTAD1, SETD2, SF3B1, SF3B4, SF3B6, SFT2D1, SGCD, SGCG, SGF29, SGMS1, SGTA, SH3GL1, SH3PXD2B, SHISA5, SHKBP1, SIRPA, SIRPB1, SIRT6, SKI, SKIC3, SLC15A4, SLC19A2, SLC1A3, SLC20A1, SLC22A17, SLC25A1, SLC25A36, SLC25A44, SLC25A5, SLC2A3, SLC2A8, SLC30A9, SLC33A2, SLC39A7, SLC4A2, SLC50A1, SLC52A2, SLC66A3, SLIT3, SLU7, SMARCA4, SMC4, SMG9, SMPD1, SNN, SNRNP40, SNRPA, SNRPB, SNX2, SNX8, SOCS3, SORBS1, SORT1, SOS2, SOX13, SOX7, SPG21, SPNS2, SPRED2, SPRING1, SREK1, SRF, SRGN, SRP72, SRPRB, SSBP2, SSNA1, ST3GAL3, ST7L, STAB1, STARD3NL, STAT5A, STAU1, STK11IP, STK33, STMP1, STOML1, STRAP, STRN, STRN3, STT3A, STX12, STX18, STXBP1, SUGP2, SUPT6H, SYF2, SYMPK, SYNDIG1, SYNJ2BP, SYT11, TAF1C, TAF4, TAGLN, TANC1, TAP1, TAPBPL, TASOR, TBC1D15, TBCB, TCEA2, TCEA3, TCTA, TECRL, TEFM, TEN1, TEPSIN, TERF2, TESK1, TFG, TFIP11, TGIF1, THADA, THAP5, THBS1, THOC2, THOC6, TIMM29, TJAP1, TLK1, TLN1, TM2D1, TMEM101, TMEM116, TMEM126B, TMEM131, TMEM138, TMEM141, TMEM147, TMEM161A, TMEM179B, TMEM185B, TMEM201, TMEM203, TMEM208, TMEM230, TMEM248, TMEM255B, TMEM259, TMEM263, TMEM42, TMEM88, TMEM8B, TMEM9B, TMF1, TMSB4X, TMT1B, TMUB2, TMX3, TNC, TNFAIP1, TNFAIP2, TNFRSF10B, TNFRSF1B, TNS1, TOMM40, TOPBP1, TP53I3, TPGS2, TPM1, TPRA1, TPSB2, TRABD, TRAF7, TRAFD1, TRAK2, TRAPPC5, TRIB1, TRIB2, TRIM22, TRIM33, TRIM52, TRIP11, TRIQK, TRMT2A, TRPV2, TSEN54, TSPAN14, TSPAN7, TSPO, TTYH3, TUBB6, TUBE1, TUBGCP2, TUBGCP6, TUSC3, TXLNA, TXLNB, TXNDC17, TXNDC9, UBA52, UBALD1, UBE2R2, UBE2Z, UBQLN1, UBQLN2, UBXN7, UCK2, UEVLD, UFSP2, UNC45A, UNG, URI1, USB1, USP20, USP21, USP31, USP34, USP39, UTP4, VAT1, VEGFD, VGLL4, VKORC1, VPS13A, VPS16, VPS25, VPS36, VPS37A, VPS41, VPS4A, VPS4B, VRK3, VWA7, WDFY3, WDR45, WDR46, WDR82, WRNIP1, WTAP, XAB2, XPA, XPNPEP1, YAF2, YIPF3, YJU2B, YTHDC1, YTHDF2, ZBTB17, ZC3H18, ZC3H7A, ZDHHC11B, ZDHHC4, ZDHHC5, ZDHHC6, ZEB1, ZFAND2B, ZFP36L1, ZFP36L2, ZFR, ZFTRAF1, ZFYVE16, ZFYVE26, ZMYND8, ZNF143, ZNF148, ZNF207, ZNF24, ZNF248, ZNF410, ZNF444, ZNF532, ZNF672, ZNF780B, ZSCAN31, ZSWIM8, ZYX

Column: 12864_2018_5213_MOESM5_ESM.xlsx-ICM-specific-Unnamed_1
Genes (1061): AAMP, AAR2, ABCA5, ABCA6, ABCA9, ABCB7, ABCB8, ABCF3, ABHD10, ABHD16A, ABHD17A, ABL1, ACAA1, ACD, ACKR1, ACSL3, ACTA2, ACTC1, ACTG1, ACTR8, ACVRL1, ADA2, ADAMTS1, ADAMTSL4, ADAP1, ADD1, ADD3, ADGRA2, ADGRG1, ADGRL2, ADIPOR2, ADRA1A, AGPAT1, AGT, AHDC1, AIMP2, ALDH6A1, ALKBH5, AMPD2, ANKRA2, ANKRD10, ANKRD13D, ANKZF1, ANP32A, AOC3, AP2A1, AP3M1, AP5Z1, APMAP, APOE, APP, APPL1, APPL2, ARF5, ARF6, ARHGAP23, ARHGEF15, ARHGEF40, ARHGEF6, ARHGEF9, ARID5B, ARL14EP, ARL6IP4, ARPC1A, ARPC1B, ARPC4, ARPC5L, ARRDC1, ASAP1, ASH1L, ASIP, ASPSCR1, ATAD2, ATF3, ATM, ATOX1, ATP13A1, ATP1A1, ATP1B1, ATP1B3, ATP5F1C, ATP6V1D, ATP6V1E1, ATP6V1F, ATP6V1G1, ATP8B2, ATP9B, ATXN7L3B, AUH, B2M, B3GAT3, B3GNT2, B4GALT1, B4GALT7, BACE2, BAMBI, BAX, BBS2, BCAP31, BCAR1, BCAS2, BCL2L12, BCS1L, BET1L, BHMT2, BMPR2, BOD1L1, BPNT1, BRAT1, BRD10, BRD2, BRI3, BTF3L4, BTG3, C11orf58, C11orf96, C14orf119, C17orf75, C19orf25, C2CD5, CACUL1, CAD, CADM1, CAMK2D, CAMSAP1, CAMTA2, CANT1, CANX, CAPN15, CAPS2, CASD1, CASP3, CAST, CASTOR1, CAV2, CBX6, CCAR1, CCDC107, CCDC43, CCDC57, CCDC59, CCDC88C, CCDC90B, CCL21, CCT8, CD300LG, CD44, CD53, CDC34, CDC42BPA, CDC42EP1, CDC50A, CDC73, CEBPB, CEBPD, CERCAM, CERS4, CETN3, CFD, CHD1, CHERP, CHMP1B, CHPF2, CHST3, CHST7, CIC, CILP, CIRSR, CKLF, CLASRP, CLK3, CLK4, CLPTM1L, CLSTN3, CLTC, CMIP, CMTM6, CMTR1, CNDP2, CNIH4, CNKSR3, CNNM4, CNOT12, CNOT3, COASY, COG1, COL4A1, COL4A2, COMMD5, COMMD8, COPE, COPS6, CORO1A, CORO1B, CORO7, CPSF2, CRBN, CREB1, CREB3, CREBBP, CREM, CRISPLD2, CRYBG3, CRYZL1, CSNK1D, CSNK1G2, CSPG4, CTSS, CTU2, CUL4A, CUL9, CUTA, CXCL16, CYBA, CYP27A1, DAD1, DALRD3, DAP3, DBT, DCAF6, DCPS, DCTN4, DCTPP1, DCUN1D1, DCUN1D4, DDO, DDX39A, DDX46, DDX6, DGAT1, DGKA, DGKD, DGKZ, DHRS1, DHRS7B, DHX30, DHX38, DHX8, DNAJA2, DNAJB5, DNAJB6, DNAJC2, DPH2, DPM2, DPP7, DPYSL4, DUSP8, DVL3, DYNC1LI2, E2F4, EAPP, EDC4, EEFSEC, EFCAB14, EFHC2, EFHD2, EHHADH, EIF3E, EIF4A1, EIF4G3, EIF5A, EMILIN1, ENOPH1, ENTREP1, EPB41, EPB41L4A, EPHB4, EPM2A, EPRS1, EPS8, ERAL1, ERF, ESRRG, ETHE1, ETS2, ETV6, EVA1B, EVA1C, EXD3, EXOC3, EXOC5, EXOSC5, FAAP100, FADS2, FAM131A, FAM174A, FAM174C, FAM217B, FAM219A, FAM89B, FARP2, FASTKD1, FAU, FBL, FBRS, FBXL12, FBXL22, FBXL5, FBXL6, FBXO3, FBXO38, FBXO42, FCHSD2, FERMT3, FES, FEZ2, FGL2, FHOD1, FKBP1A, FKBP1C, FKBP7, FLOT2, FLYWCH2, FMNL3, FMR1, FN3KRP, FOLR2, FOS, FOSL2, FRMD8, FTO, FUNDC1, FZD7, FZR1, G6PC3, GAB1, GADD45B, GAK, GALC, GALNT11, GALNT2, GANAB, GAPDH, GBP3, GET3, GET4, GFM2, GFPT1, GIGYF1, GIGYF2, GIT2, GLI4, GLRB, GLUD1, GMFB, GMPPA, GNG11, GNPTAB, GOLGA8A, GOLIM4, GPAM, GPRC5C, GRAMD1A, GRK2, GRN, GSTP1, GSTZ1, GTF3C3, GTPBP2, GYPC, H1-10, H6PD, HADHA, HELZ2, HERC3, HHATL, HIBADH, HID1, HLA-DMA, HLA-DMB, HLA-DRB5, HMGN4, HMGXB3, HNRNPUL2, HPF1, HSPB6, HTRA2, HUWE1, HYAL2, IARS2, IBTK, ICAM1, IDS, IFI16, IFI27L2, IFI35, IFT80, IFTAP, IGFBP2, IGFBP4, IGFBP7, IL17RC, IL4R, IMMP1L, INAFM2, INF2, ING5, INO80B, INSIG1, INTS15, IPO13, IPO8, IQGAP2, IRF1, IRF2BP1, IRF2BPL, IRGQ, ISCA1, ISOC2, ISYNA1, ITGB4, ITGB6, ITIH4, ITM2C, ITPKC, ITPR1, JAG2, JOSD1, JPH2, KANK3, KANSL1, KATNIP, KCTD12, KCTD15, KCTD17, KDELR1, KDM2A, KDM6B, KHDRBS3, KHSRP, KIAA2013, KIF16B, KLF11, KLHDC2, KLHL24, KMT2C, KMT5B, KPNA2, KTN1, LARP4B, LARP7, LASP1, LDHB, LDLR, LIN9, LIPA, LMNA, LONP1, LOXL2, LPIN3, LRCH4, LRP1, LRP10, LRP3, LRP4, LRRC32, LRRC8A, LSM6, LST1, LTA4H, LTBR, LUC7L2, LYPLA2, LYRM2, LYSMD3, LZTS2, MAD1L1, MAN1A1, MAN2B1, MAN2B2, MANBAL, MAP2K3, MAP2K7, MAP3K20, MAP7D3, MARCKS, MARCKSL1, MARF1, MAT2A, MATCAP1, MATR3, MBD3, MBOAT7, MCCC2, MCF2L, MDC1, MED12, MED15, MED6, MED9, MEF2C, MEOX1, MEPCE, METTL17, METTL23, METTL9, MFNG, MFSD11, MFSD12, MGAT1, MGAT4B, MIF, MIGA2, MIIP, MINDY1, MKNK1, MLF1, MMP14, MOV10, MPG, MPHOSPH9, MRPL37, MRPL38, MRPL41, MRPL45, MRPL57, MRPS10, MRPS27, MRPS7, MRS2, MRTO4, MSN, MT2A, MTA1, MTA2, MTERF1, MTHFD2, MTMR4, MTREX, MUS81, MVB12A, MYADM, MYC, MYH9, MYL9, MYLIP, MYLK3, MYO1D, MYO9A, MYO9B, NAA20, NAB2, NADK, NAPA, NARS2, NBEAL2, NCBP2AS2, NCLN, NCOA2, NDUFAF5, NDUFB1, NDUFB2, NEDD8-MDP1, NEDD9, NELFA, NELFB, NEMF, NFATC2IP, NFKB2, NFKBIA, NFKBIB, NGF, NHERF2, NID2, NIN, NIPSNAP3A, NKIRAS2, NLRC5, NNMT, NOC4L, NOL11, NOL8, NOLC1, NOP9, NOS3, NOTCH3, NPC1, NR2C1, NR3C2, NR4A1, NRBP1, NSD3, NSL1, NSUN5, NT5C, NT5DC1, NUDT21, NUMBL, OARD1, OGFOD1, OGFOD3, ORC4, ORMDL2, OSBPL8, OSTM1, OXR1, PAAF1, PACS2, PAN2, PARK7, PARN, PARP10, PARP3, PARVA, PBRM1, PCED1A, PCM1, PCNX3, PCOLCE, PDE1C, PEAK1, PEMT, PEX7, PGAM5, PGF, PGLS, PGRMC1, PGS1, PHF2, PI4K2A, PIAS3, PIGA, PIGN, PIK3R1, PIK3R4, PIM1, PIP4P1, PIP4P2, PIP5K1C, PISD, PKN2, PLA2G15, PLA2G4B, PLAT, PLAUR, PLBD2, PLD2, PLEKHB2, PLEKHF1, PLEKHM2, PLPP5, PLSCR1, PLXNA2, PMM1, PMPCA, PNMA1, PNP, PNRC1, POC1B, POFUT4, POLE4, POLR2H, POLR3GL, POMP, POMT1, PON2, POR, PPAN, PPFIBP1, PPIG, PPIL3, PPM1K, PPM1M, PPME1, PPP1R18, PPP1R1C, PPP1R7, PPP2R3C, PPP2R5E, PPRC1, PPT1, PRDX1, PREP, PREPL, PRKAB2, PRMT1, PRRC2B, PSMA5, PSMB8, PSMB9, PTBP1, PTCH1, PTDSS2, PTP4A3, PTPA, PTPN18, PTPN20, PTPN9, PTRH1, PUM2, QTMAN, R3HDM1, R3HDM4, RAB11FIP2, RAB11FIP5, RAB1B, RAB30, RAB40C, RAB5IF, RABL6, RACK1, RAD21, RAD23A, RAD50, RAD51C, RALY, RAMP3, RAN, RANBP10, RANBP6, RAPGEF2, RBM10, RBM12, RBM22, RBM4, RBX1, RC3H2, RCC2, REEP1, RER1, REXO1, RGS10, RGS12, RGS2, RHBDD3, RHOBTB3, RHOG, RIC8A, RIMKLB, RING1, RMC1, RMND1, RMND5A, RMND5B, RMP64, RNASEH2C, RNASET2, RNF114, RNF122, RNF139, RNF141, RNF38, RNH1, RNPEPL1, RNPS1, ROCK1, RORC, RPL10, RPL18, RPL18A, RPL19, RPL26L1, RPL3, RPL34, RPL3L, RPL7A, RPP14, RPP30, RPS11, RPS12, RPS15, RPS3A, RRP15, RSAD1, RSF1, RTKN, RTN3, RUNX1T1, RUSC1, RUSC2, RWDD2B, SART1, SAXO6, SBDS, SBF1, SBNO2, SCAMP3, SCARF1, SCMH1, SCPEP1, SCYL2, SDAD1, SDC3, SDF2L1, SEC22B, SEC24C, SEC61A1, SEC61B, SEPTIN9, SERPINE1, SERPINH1, SERTAD1, SETD2, SF3B1, SF3B4, SF3B6, SFT2D1, SGCD, SGCG, SGF29, SGMS1, SGTA, SH3GL1, SH3PXD2B, SHISA5, SHKBP1, SIRPA, SIRPB1, SIRT6, SKI, SKIC3, SLC12A4, SLC15A4, SLC19A2, SLC1A3, SLC20A1, SLC22A17, SLC25A1, SLC25A36, SLC25A44, SLC25A5, SLC2A3, SLC2A8, SLC30A9, SLC33A2, SLC39A7, SLC4A2, SLC50A1, SLC52A2, SLC66A3, SLIT3, SLU7, SMARCA4, SMC4, SMG9, SMPD1, SNN, SNRNP40, SNRPA, SNRPB, SNX2, SNX8, SOCS3, SORBS1, SORT1, SOS2, SOX13, SOX7, SPG21, SPNS2, SPRED2, SPRING1, SREK1, SRF, SRGAP2, SRGN, SRP72, SRPRB, SSBP2, SSNA1, ST3GAL3, ST7L, STAB1, STARD3NL, STAT5A, STAU1, STK11IP, STK33, STMP1, STOML1, STRAP, STRN, STRN3, STT3A, STX12, STX18, STXBP1, SUGP2, SUPT6H, SYF2, SYMPK, SYNDIG1, SYNJ2BP, SYT11, TAF1C, TAF4, TAGLN, TANC1, TAP1, TAPBPL, TASOR, TBC1D15, TBCB, TCEA2, TCEA3, TCTA, TECRL, TEFM, TEN1, TEPSIN, TERF2, TESK1, TFG, TFIP11, TGIF1, THADA, THAP5, THBS1, THOC2, THOC6, TIMM29, TJAP1, TLK1, TLN1, TM2D1, TMEM101, TMEM116, TMEM126B, TMEM131, TMEM138, TMEM141, TMEM147, TMEM161A, TMEM179B, TMEM185B, TMEM201, TMEM203, TMEM208, TMEM230, TMEM248, TMEM255B, TMEM259, TMEM263, TMEM42, TMEM88, TMEM8B, TMEM9B, TMF1, TMSB4X, TMT1B, TMUB2, TMX3, TNC, TNFAIP1, TNFAIP2, TNFRSF10B, TNFRSF1B, TNS1, TOMM40, TOPBP1, TOR1AIP2, TP53I3, TPGS2, TPM1, TPRA1, TPSB2, TRABD, TRAF7, TRAFD1, TRAK2, TRAPPC5, TRIB1, TRIB2, TRIM22, TRIM33, TRIM52, TRIP11, TRIQK, TRMT2A, TRPV2, TSEN54, TSPAN14, TSPAN7, TSPO, TTYH3, TUBB6, TUBE1, TUBGCP2, TUBGCP6, TUSC3, TXLNA, TXLNB, TXNDC17, TXNDC9, UBA52, UBALD1, UBE2R2, UBE2Z, UBQLN1, UBQLN2, UBXN7, UCK2, UEVLD, UFSP2, UNC45A, UNG, URI1, USB1, USP20, USP21, USP31, USP34, USP39, UTP4, VAT1, VEGFD, VGLL4, VKORC1, VPS13A, VPS16, VPS25, VPS36, VPS37A, VPS41, VPS4A, VPS4B, VRK3, VWA7, WDFY3, WDR45, WDR46, WDR82, WRNIP1, WTAP, XAB2, XPA, XPNPEP1, YAF2, YIPF3, YJU2B, YTHDC1, YTHDF2, ZBTB17, ZC3H18, ZC3H7A, ZDHHC11B, ZDHHC4, ZDHHC5, ZDHHC6, ZEB1, ZFAND2B, ZFP36L1, ZFP36L2, ZFR, ZFTRAF1, ZFYVE16, ZFYVE26, ZMYND8, ZNF143, ZNF148, ZNF207, ZNF24, ZNF248, ZNF410, ZNF444, ZNF532, ZNF672, ZNF780B, ZSCAN31, ZSWIM8, ZYX

Column: 12864_2018_5213_MOESM5_ESM.xlsx-DCM_vs_ICM-Additional_File_5_Table_S4d_DEGs_for_adjusted_gene_expression
Genes (469): AAK1, ABCF3, ABHD16A, ABLIM1, ACAD11, ACADSB, ACKR1, ACOT2, ACTB, ACTG1, ADAM10, ADAM15, ADCY3, ADD3, AK3, AKIRIN2, AKT1S1, ALAS1, ALDOA, AMPD2, ANAPC11, ANAPC2, ANK2, ANK3, ANKRA2, ANP32A, ANP32E, ANPEP, ANTKMT, APH1A, ARF6, ARHGAP21, ARHGDIA, ARHGEF9, ARL1, ARPC1A, ARPC1B, ARPC3, ARPC5L, ARRDC1, ASPSCR1, ATG101, ATN1, ATP1B3, ATP5F1D, ATP6V0B, ATP6V0C, BACC1, BAX, BBS2, BCAP31, BCKDK, BCL3, BCLAF1, BECN1, BHLHE40, BOD1L1, BRI3, C11orf96, C1QC, C1orf122, C5AR1, C9orf78, CAB39L, CAMTA1, CASP4, CBX5, CCDC85B, CCDC91, CCL2, CD276, CD320, CD53, CD74, CD81, CD93, CDH5, CEBPB, CETN3, CFL1, CHCHD3, CHMP1A, CHMP1B, CHMP3, CKAP5, CLASP2, CLCN7, CLPTM1, CLPX, CLSTN3, CNDP2, COL4A2, COPS7A, COTL1, CRBN, CRYZL1, CSDE1, CSK, CSNK1G2, CTSC, CX3CL1, CXCL16, CYB5B, CYBA, DAPK2, DCBLD2, DDB1, DDX17, DDX39A, DDX49, DDX56, DDX6, DEGS1, DGAT1, DGKA, DHPS, DHRS3, DLG1, DMD, DPY19L2, DYM, DYNC1LI2, E2F4, ECHDC1, EGFL7, EHD1, EHD2, EIF3A, EIF4A1, EIF4A3, EIF4ENIF1, EIF5A, EMC6, EMILIN2, ENDOG, ENTPD4, EPS15, ERGIC3, ESAM, ESYT1, ETFA, ETS2, FAAP20, FAM131A, FAM174C, FCER1G, FERMT3, FKBP1A, FOLR2, FOXN3, GAA, GAK, GAPDH, GATA6, GCOM1, GET4, GFM2, GFUS, GIMAP5, GJA4, GNAI2, GNB2, GNPTAB, GRAMD1A, GRINA, GRK2, GSK3B, GUK1, H3-5, HBS1L, HCST, HEG1, HES4, HGS, HIKESHI, HLA-B, HLA-C, HLA-DQA1, HLA-DRA, HLA-DRB1, HNRNPA0, HNRNPF, HNRNPL, HP1BP3, ICAM1, IDE, IDS, IER2, IFI30, IFITM1, IFITM2, IFITM3, IFT80, IGFBP4, IL32, IL4R, IMMP1L, IPO7, IRF3, ITGA5, ITGB2, ITM2C, ITPA, JUND, KHDRBS1, KIAA1143, KIF5B, KLHL24, LAMA5, LAMTOR4, LAPTM5, LARS1, LCP1, LDLR, LGALS9, LGMN, LMF2, LMNA, LMOD3, LRCH4, LRRC32, LRRC41, LRRFIP2, LST1, LTBR, MAN2B1, MAP1LC3A, MAP1S, MAP3K5, MARCKSL1, MBD3, MBOAT7, METRN, MFN1, MFSD12, MGAT1, MIDN, MKRN1, MLF2, MMP19, MMRN2, MOCS2, MPDU1, MPDZ, MPHOSPH9, MRPL3, MRPS5, MSI2, MT2A, MTA2, MTIF2, MTMR4, MUS81, MYADM, MYCBP2, MYH9, MYO9B, MZT2B, N4BP2L2, NADK, NAP1L4, NARF, NARS1, NCEH1, NCLN, NDRG1, NEBL, NECTIN2, NFKB2, NFYB, NPC1, NPDC1, NPR3, NR2C1, NUBP2, NUCKS1, NUDT21, NUP85, NUP93, OARD1, OGA, OMA1, ORC2, ORMDL2, OSBPL1A, OXCT1, OXR1, PAXX, PCBP1, PCM1, PCMTD1, PDGFRB, PEDS1, PEX2, PFN1, PIEZO1, PIK3CB, PLA2G12A, PLD1, PLEKHG2, PLSCR3, PML, PMPCA, PNP, POLE4, POLR2H, POLR3GL, PPAN, PPP1R12A, PPP1R18, PPP1R3A, PPP3CB, PPP4C, PRKAB2, PRMT1, PRPF19, PRRC2A, PSMB4, PSME3IP1, PTBP1, PTPA, PUF60, QTRT1, R3HDM4, RAB5IF, RABAC1, RABL6, RAC1, RAD50, RAMP2, RAMP3, RAPGEF2, RASGRP2, RBM42, RCOR3, RFC1, RFXANK, RHOBTB1, RHOG, RMDN1, RNASEK, RNF14, RNF19A, RNF40, RNPEPL1, RPL13A, RPL14, RPN1, RPS5, RPS6KB2, RPS7, RPSA, RRAGA, RTL8B, RYK, S100A9, SAFB, SATB1, SAV1, SBNO2, SCAMP3, SCAND1, SCRIB, SEC61A1, SEM1, SEPTIN9, SERP1, SGCA, SH3D19, SH3GL1, SH3PXD2B, SHKBP1, SKA2, SKIC3, SLC16A3, SLC30A9, SLC39A13, SLC3A2, SLC75A1, SLCO2B1, SLU7, SNRPB, SOCS3, SOS1, SOX18, SPAG9, SPG7, SPNS1, SRGN, SRPRA, SRRT, SS18, SSBP4, STAB1, STUB1, STX4, STX7, SUCLA2, SYF2, SYNGR2, SYNJ2BP, TAOK2, TAP1, TARS3, TBC1D4, TBCD, TCEAL8, TCIRG1, TFDP2, TFG, TGFBI, THBD, TIA1, TIMM50, TMBIM4, TMEM109, TMEM147, TMEM160, TMEM245, TMF1, TMX3, TNC, TNFAIP1, TNFAIP2, TNFRSF10B, TNFRSF1B, TP53I13, TPD52, TPI1, TPM4, TRAK2, TRAPPC4, TRAPPC5, TRIM28, TRIP12, TRMT1L, TRPC4AP, TRPM7, TTN, TUSC3, TYMP, TYROBP, U2AF2, UBE2G2, UBE3A, UBQLN1, URM1, USP13, USP24, USP34, USP36, USP7, VASP, VPS41, VWA1, WARS1, WDR18, WDR83OS, XBP1, YME1L1, ZBTB17, ZC3H18, ZCRB1, ZFP36, ZFR, ZNF106, ZNF415, ZNF580, ZNHIT1

Column: 12864_2018_5213_MOESM5_ESM.xlsx-DCM_vs_ICM-Unnamed_1
Genes (469): AAK1, ABCF3, ABHD16A, ABLIM1, ACAD11, ACADSB, ACKR1, ACOT2, ACTB, ACTG1, ADAM10, ADAM15, ADCY3, ADD3, AK3, AKIRIN2, AKT1S1, ALAS1, ALDOA, AMPD2, ANAPC11, ANAPC2, ANK2, ANK3, ANKRA2, ANP32A, ANP32E, ANPEP, ANTKMT, APH1A, ARF6, ARHGAP21, ARHGDIA, ARHGEF9, ARL1, ARPC1A, ARPC1B, ARPC3, ARPC5L, ARRDC1, ASPSCR1, ATG101, ATN1, ATP1B3, ATP5F1D, ATP6V0B, ATP6V0C, BACC1, BAX, BBS2, BCAP31, BCKDK, BCL3, BCLAF1, BECN1, BHLHE40, BOD1L1, BRI3, C11orf96, C1QC, C1orf122, C5AR1, C9orf78, CAB39L, CAMTA1, CASP4, CBX5, CCDC85B, CCDC91, CCL2, CD276, CD320, CD53, CD74, CD81, CD93, CDH5, CEBPB, CETN3, CFL1, CHCHD3, CHMP1A, CHMP1B, CHMP3, CKAP5, CLASP2, CLCN7, CLPTM1, CLPX, CLSTN3, CNDP2, COL4A2, COPS7A, COTL1, CRBN, CRYZL1, CSDE1, CSK, CSNK1G2, CTSC, CX3CL1, CXCL16, CYB5B, CYBA, DAPK2, DCBLD2, DDB1, DDX17, DDX39A, DDX49, DDX56, DDX6, DEGS1, DGAT1, DGKA, DHPS, DHRS3, DLG1, DMD, DPY19L2, DYM, DYNC1LI2, E2F4, ECHDC1, EGFL7, EHD1, EHD2, EIF3A, EIF4A1, EIF4A3, EIF4ENIF1, EIF5A, EMC6, EMILIN2, ENDOG, ENTPD4, EPS15, ERGIC3, ESAM, ESYT1, ETFA, ETS2, FAAP20, FAM131A, FAM174C, FCER1G, FERMT3, FKBP1A, FOLR2, FOXN3, GAA, GAK, GAPDH, GATA6, GCOM1, GET4, GFM2, GFUS, GIMAP5, GJA4, GNAI2, GNB2, GNPTAB, GRAMD1A, GRINA, GRK2, GSK3B, GUK1, H3-5, HBS1L, HCST, HEG1, HES4, HGS, HIKESHI, HLA-B, HLA-C, HLA-DQA1, HLA-DRA, HLA-DRB1, HNRNPA0, HNRNPF, HNRNPL, HP1BP3, ICAM1, IDE, IDS, IER2, IFI30, IFITM1, IFITM2, IFITM3, IFT80, IGFBP4, IL32, IL4R, IMMP1L, IPO7, IRF3, ITGA5, ITGB2, ITM2C, ITPA, JUND, KHDRBS1, KIAA1143, KIF5B, KLHL24, LAMA5, LAMTOR4, LAPTM5, LARS1, LCP1, LDLR, LGALS9, LGMN, LMF2, LMNA, LMOD3, LRCH4, LRRC32, LRRC41, LRRFIP2, LST1, LTBR, MAN2B1, MAP1LC3A, MAP1S, MAP3K5, MARCKSL1, MBD3, MBOAT7, METRN, MFN1, MFSD12, MGAT1, MIDN, MKRN1, MLF2, MMP19, MMRN2, MOCS2, MPDU1, MPDZ, MPHOSPH9, MRPL3, MRPS5, MSI2, MT2A, MTA2, MTIF2, MTMR4, MUS81, MYADM, MYCBP2, MYH9, MYO18A, MYO9B, MZT2B, N4BP2L2, NADK, NAP1L4, NARF, NARS1, NCEH1, NCLN, NDRG1, NEBL, NECTIN2, NFKB2, NFYB, NPC1, NPDC1, NPR3, NR2C1, NUBP2, NUCKS1, NUDT21, NUP85, NUP93, OARD1, OGA, OMA1, ORC2, ORMDL2, OSBPL1A, OXCT1, OXR1, PAXX, PCBP1, PCM1, PCMTD1, PDGFRB, PEDS1, PEX2, PFN1, PIEZO1, PIK3CB, PLA2G12A, PLD1, PLEKHG2, PML, PMPCA, PNP, POLE4, POLR2H, POLR3GL, PPAN, PPP1R12A, PPP1R18, PPP1R3A, PPP3CB, PPP4C, PRKAB2, PRMT1, PRPF19, PRRC2A, PSMB4, PSME3IP1, PTBP1, PTPA, PUF60, QTRT1, R3HDM4, RAB5IF, RABAC1, RABL6, RAC1, RAD50, RAMP2, RAMP3, RAPGEF2, RASGRP2, RBM42, RCOR3, RFC1, RFXANK, RHOBTB1, RHOG, RMDN1, RNASEK, RNF14, RNF19A, RNF40, RNPEPL1, RPL13A, RPL14, RPN1, RPS5, RPS6KB2, RPS7, RPSA, RRAGA, RTL8B, RYK, S100A9, SAFB, SATB1, SAV1, SBNO2, SCAMP3, SCAND1, SCO2, SCRIB, SEC61A1, SEPTIN9, SERP1, SGCA, SH3D19, SH3GL1, SH3PXD2B, SHKBP1, SKA2, SKIC3, SLC16A3, SLC30A9, SLC39A13, SLC3A2, SLC75A1, SLCO2B1, SLU7, SNRPB, SOCS3, SOS1, SOX18, SPAG9, SPG7, SPNS1, SRGN, SRPRA, SRRT, SS18, SSBP4, STAB1, STUB1, STX4, STX7, SUCLA2, SYF2, SYNGR2, SYNJ2BP, TAOK2, TAP1, TARS3, TBC1D4, TBCD, TCEAL8, TCIRG1, TFDP2, TFG, TGFBI, THBD, TIA1, TIMM50, TMBIM4, TMEM109, TMEM147, TMEM160, TMEM245, TMF1, TMX3, TNC, TNFAIP1, TNFAIP2, TNFRSF10B, TNFRSF1B, TP53I13, TPD52, TPI1, TPM4, TRAK2, TRAPPC4, TRAPPC5, TRIM28, TRIP12, TRMT1L, TRPC4AP, TRPM7, TTN, TUSC3, TYMP, TYROBP, U2AF2, UBE2G2, UBE3A, UBQLN1, URM1, USP13, USP24, USP34, USP36, USP7, VASP, VPS41, VWA1, WARS1, WDR18, WDR83OS, XBP1, YME1L1, ZBTB17, ZC3H18, ZCRB1, ZFP36, ZFR, ZNF106, ZNF415, ZNF580, ZNHIT1
